Paper: PMC12324447
Source: Rummagene, which extracts columns of genes from supplementary tables. Genes are given as human symbols even where the study used another organism, and not in the table's order.

Column: media-1.pdf-2-Gene
Genes (9): IVL, KRT13, KRT14, KRT5, PAX9, SOX2, STAT3, TP63, YWHAZ
